Paper: PMC11748706
Gene lists read by software from the paper's tables and supplementary files (Rummagene). Names were converted to human gene symbols, whatever the organism studied; row order is not kept.

Column: main.nxml-Table_2-Biomarker
Genes (16): VWF SERPINA1 NKX3-2 CDH2 ALB MMP1 CYP4B1 DIXDC1 MMP3 SCGB1A1 KRT7 CCDC102B CYP1B1 TMEM158 LAMC3 GADD45B
